Paper: PMC13697013
Source: Rummagene, which extracts columns of genes from supplementary tables. Genes are given as human symbols even where the study used another organism, and not in the table's order.

Column: v1.xml-Table_2-Gene_name
Genes (70): KDM4A SERGEF BHLHE40 RBP4 FAM111B PRELID2 FLRT2 ADGRF5 MT-ATP8 PRDM11 SLC16A11 GPNMB SH3GL2 IL6 ABCG1 ANO9 TMEM218 SLC19A3 CCDC134 GSTA1 HTR1B TAS2R41 HS3ST3B1 MSH4 GALNT11 PFKFB3 CXCL8 FREM1 ALOX5AP TAGLN RPAIN OPHN1 IER3 CHCHD5 LAMC1 HTRA2 COL12A1 LPCAT3 ZSWIM9 SLC5A3 ZNF396 PMFBP1 ARPC2 PTGES MRPS6 PGK1 AQP9 NSMAF STARD10 PARPBP FZD4 FREM2 SLC39A10 CBS UPP1 PELO TNFSF14 SGK1 SCD PSMD8 NEURL2 ABCC5 CTSC CDA SEMA6A SRGAP1 PHYHD1 DNAJC13 LRRC42 DSE
